Paper: PMC5517520 (part 24 of 64)
Source: Rummagene, which extracts columns of genes from supplementary tables. Genes are given as human symbols even where the study used another organism, and not in the table's order.

Column: 41598_2017_5960_MOESM5_ESM.xlsx-Supplementary_Table_5-Unnamed_168
Caption: (PKSP) search to identify novel putative substrates of these kinases. The resulting search produced 1234**5**  Supplementary Table 5
Genes (344): GRID2IP, CACNA1H, ENO1, KIF26A, PLK1, NEO1, EBF4, PRKACA, CFAP68, AKT3, CORIN, DNASE1L1, F3, NSUN6, HMBOX1, USP8, SLC2A4RG, CC2D2A, DAAM2, CEP68, SIRT2, WNT7B, SYNM, SIN3A, ZIC5, MAP3K5, TP63, KIF26B, CD96, RORC, CAMKV, FCGR2C, CSNK1G3, RABGAP1L, OTUD7A, RTL5, RYR1, FUNDC1, ZDBF2, MAP1S, BCLAF1, PSD, AKT2, CENPC, FLI1, EBF2, IMPG1, LPIN2, ENO3, TAMALIN, PLK4, NCKAP5L, MEI1, KNL1, SGK2, MYRFL, DCBLD1, MTOR, NAV2, WFIKKN1, CLASP1, ARRDC4, HIC2, SPEN, SPEG, MGA, PAFAH1B1, SRSF6, FAM111B, PRKX, RECQL, YLPM1, TMF1, DOK1, CCDC71L, FCGR2A, SMIM8, NRL, SKAP2, TPO, ACKR3, BMP2K, SHLD2, BOD1L1, PARP16, NEMF, SCN9A, ZFR2, CSNK1D, SGK1, WDR25, UBE2O, TLL2, GRAMD2A, EBF3, IST1, BRPF3, ZBTB6, OTUD7B, NFIA, PKHD1, SVIL, COPG2, CD300LF, ZCCHC14, ZDHHC8, TCF12, AKT1, AHCTF1, TRAT1, RBP3, CD300A, KATNIP, PKP2, IDH3G, MCC, BRWD1, HOXC10, NUP155, NBPF15, CDK13, ACY1, NPAS2, NOP14, PILRA, DNAH9, CSNK2A3, ERN1, INPP4A, FAM81B, TIGD2, ARVCF, RAC2, PCDH11Y, SHANK2, CCDC7, KDM1A, RUNDC3B, TAS2R42, EPHB1, ING4, PRKACG, TRPC7, ASPN, SHANK1, ALDH16A1, NFKBIE, GSTCD, ARHGAP42, FCHSD2, ATF6, CEP290, VPS13C, FOXA1, LRP1B, CSNK1G1, DAPP1, CAPN8, LRRC27, CBLB, TMEM247, TSC1, CSNK1G2, CEP192, ACTN4, POLR2C, DOK2, PCDH11X, DSCAML1, HACE1, HOMEZ, ACTN1, TTN, ACRV1, NRG1, FAM168B, PGAP4, APBB1, WDR7, XIRP2, CEBPB, TRPM1, SCAP, MUC12, PSTPIP1, ADCY4, UNC13B, CATSPER2, ICE1, KIAA1549, VRK1, HIGD2B, ACTN3, FOXA2, NEK10, C12orf56, DSCAM, SMARCA5, SHC3, PER3, FOXA3, ANKRD26, ADGRG4, SLC25A37, MAP3K4, SPATA2L, ENO2, ABL2, BCAR1, VPS16, MOCS2, TTLL7, TOM1L1, GRIK5, FOXN1, RTN3, FGD5, TMC6, FAM135A, SPEM2, LYSET, ARHGAP39, MUC16, BAHD1, CAPZB, CA14, FHOD1, NDFIP1, ADCY9, PRUNE2, ACCS, SGK3, NR2E3, NCOA7, ARAP2, MAP3K10, DCTN2, SYT14, RBM10, PIK3C2A, SAMTOR, CCDC15, PHKG1, CNKSR3, DACH2, FAT2, SLC4A7, ZCCHC2, ELOA2, ABL1, ABCA12, PRRX2, MXRA5, SF3A1, USP10, CCNYL1, PLCB4, ROBO4, GRIK4, CHEK2, SPSB3, CFAP54, EFCAB3, IRS1, RANBP6, FREM3, TUFT1, CARD6, ARAP1, AGPS, PARP15, RALGAPA2, PRKACB, HSF1, DBNL, IMPG2, PLXNB3, RP1, ZNF474, F2RL1, SNX29, TCF25, NOLC1, LARP4B, EIF2AK1, NUP214, MBTPS2, ATOH8, CD33, ARRDC3, RHOG, SH3BP2, PAG1, HIP1R, ZNF286A, MRPS30, STK17B, THEMIS2, JMJD1C, CSNK1E, RIOX1, SCGN, HTRA2, CNKSR2, SKAP1, MASTL, ILF2, PNISR, DMPK, CSNK2A1, FILIP1L, CLASP2, ADAMTS20, FUS, PRMT8, HK1, GJB4, PECAM1, SNRNP200, PALM2AKAP2, TRIB1, IPO5, DACH1, ACTN2, MUC3A, NRK, AKAP6, UTP20, PXDNL, SBK1, RINT1, EGF, SEMA7A, SLC4A1AP, CKAP2L, TNFSF12, EBF1, DNMT3B, RASIP1, IDH3B, ZNF469, OPCML, MYCBPAP, TMEM61

Column: 41598_2017_5960_MOESM5_ESM.xlsx-Supplementary_Table_5-Unnamed_169
Caption: (PKSP) search to identify novel putative substrates of these kinases. The resulting search produced 1234**5**  Supplementary Table 5
Genes (132): RESF1, KDM6B, ZNF442, MICAL3, KIDINS220, CDK12, RPE, TMEM131, CDC25B, PROSER2, POLQ, VPS50, CYP27A1, SRCAP, PAK6, EIF3A, SOWAHA, SLBP, CLK1, HMX2, MYH15, ARID3A, SLC9A5, SFMBT1, RGL1, CHCHD6, POU5F2, RANBP1, CLDN7, RADIL, ZC3H18, CDK18, FHIP1B, TMEM52, IRS2, ZNF185, GYS2, FBXL18, PIKFYVE, CCDC177, RASGRP2, BSN, SHROOM2, CCR6, KMT2B, RNF157, IGSF9B, ZNF395, SH3BP5, HERC1, CACNA1G, C11orf86, TEKT3, FRMPD2, DENND2B, ZFYVE26, NSUN7, AKAP13, PRODH2, WRNIP1, LRIT3, ARHGAP23, PKHD1, TRAIP, ALPK3, KCNB1, TOPORS, ESRRG, UNC80, PPRC1, CNTROB, PGA3, MSL2, RIN3, PIF1, AMOTL1, EML3, CLASRP, PALM2AKAP2, RALA, DACH1, GLI3, PGA4, DSE, PXN, SRRM2, CDK16, FBXL8, TOGARAM2, REV3L, ADAMTS13, HSD17B8, SLC43A2, DBNDD1, OSBPL10, SYDE1, COQ2, PPFIA1, PHC1, SMTNL2, CFAP410, GLIS3, MRE11, HIP1, ICAM5, BCL9L, PGA5, CRACDL, GPRASP1, HECW2, DCBLD1, GNMT, CCDC88B, IQSEC1, DOCK8, POMZP3, ZC3H3, APC2, C2CD5, ARHGEF17, PCLO, HUS1B, SPEG, KAT6A, CDK13, MTOR, SVIL, ARAP2, DACT3, SDAD1, SAMD4A, CIC

Column: 41598_2017_5960_MOESM5_ESM.xlsx-Supplementary_Table_5-Unnamed_172
Caption: (PKSP) search to identify novel putative substrates of these kinases. The resulting search produced 1234**5**  Supplementary Table 5
Genes (377): ANKRD35, NCAPG2, NOTCH2, GRM6, STAT6, RGS14, SPP2, NAA10, ATPAF2, EMSY, PERM1, LONP2, LONRF1, UBQLN4, C10orf90, CHRNB1, TSLIG3B, NSD1, NCR2, EPOR, BOD1L1, STON2, CCDC158, ESAM, MAGEB10, GPAA1, SLC25A31, ALG12, CEP250, HEPACAM, WNT5A, CLPX, CLCA4, STUB1, OR56A3, AKAP1, APOL1, FUT7, MAP3K1, PARVA, RAB35, PEAK1, PRR5-ARHGAP8, ESRP2, ZW10, OR4D10, SLC17A8, SCN8A, NEB, ARHGEF40, TXNDC17, CAMK2B, PMS1, DNAH2, MAP4, SPEG, ABHD10, KANK1, MATN1, NEK5, CPAMD8, AIFM1, NCAPG, ACSL3, COQ2, IGF2BP2, RORA, ITPRIP, RETREG3, CLEC14A, ACSL4, SLC47A1, KMT2B, LDLR, ENTPD6, COMP, MEI1, C15orf40, MTOR, SLC18A3, MYCBP2, TACC3, FMR1, FBXW9, F13B, SH3D19, CYFIP1, USP9X, ARFRP1, PTPRD, CD320, TSC22D4, SMOX, ARPP19, SEC31A, FSIP2, PCNX3, MGA, GAK, AK9, MOCS3, BRAF, CRADD, ABCB1, SYNE2, MCF2, ZNF362, MUC22, CUBN, MAP3K13, ARHGEF16, MMP11, RTN2, CLN3, MAP3K4, SLC46A2, FBH1, EHD4, ABCC8, GARIN5B, OLFML2A, KLHL30, ABHD17C, AGXT2, APC2, PDE3A, TMPRSS9, TBXA2R, PACSIN3, MUC17, TAF11, CYP3A43, ARHGEF11, RCVRN, CFH, ICE2, LNX2, IFNAR1, SYNJ1, NRG2, CYP7B1, CAMK2A, ARFGEF1, NRXN1, ARAF, ESYT1, PRPSAP1, PCNX2, TMEM94, MYOM2, ARL2BP, OR56A4, DCST2, POU5F1, DLEC1, HSPA13, GANAB, ADAMTS6, GPD2, PKHD1, SLC38A1, TSLIG2, SEZ6L2, RASA1, MMAA, DNM2, ARHGAP32, C6orf118, L3MBTL3, TMEM181, RMP64, XAF1, DNALI1, RGS12, C8B, WNK3, INPP1, TET1, AASDH, EPHA7, NUP58, ADAMTS1, CNTRL, ZSWIM3, CAMK2D, MDGA2, TBC1D25, SRCAP, UBASH3B, PRIM1, NIBAN3, UPF1, SLC39A4, GNPAT, MEF2D, TASOR2, ZNF367, PRPSAP2, DNM3, CLCN2, OR1C1, ATP8B2, RTN1, MYO9A, GTF2H4, FOXI2, CAMK2G, KIF16B, DHCR7, POLA2, OVCH1, OR7D4, HMCN1, RINT1, DGKA, MYPN, TGOLN2, NDST3, SNCAIP, MYO3B, RHEB, CDH23, ICAM5, QRSL1, VWF, OGG1, MDC1, EML2, TMEM132B, DENND4A, CEP135, KCNT1, MOSMO, MAP2, KIF24, DUS1L, FAT1, MNT, LMNTD1, DAB2IP, RAD52, DCX, ALG10B, HAVCR1, SH3TC1, SUCLG1, C2orf78, MTCL2, OLFM2, ULK4, SF1, BAZ1B, RALGAPA2, LILRB5, ATP8B4, TRIM11, FREM1, MMS19, PIK3C3, UBQLNL, RARA, CDC50B, KYAT3, CLCA1, OR52I2, TTN, RGL1, HIVEP3, OC90, MAP1S, DUSP1, KRT2, PLCH1, MAPT, URGCP, MUC6, F5, MYO18A, ADGB, CEP83, SLC5A4, MTMR6, TANGO2, OTUD7B, PCDHAC1, DNMBP, SCFD2, KIDINS220, NEBL, ZNF609, ENG, STIP1, DACH1, MKS1, ALDH1A1, VCL, HTT, ST3GAL3, TNS1, EHD3, OR52I1, WDFY3, MUC19, DCUN1D4, N4BP2L2, RELCH, PACSIN2, SPAG8, IHO1, ANK2, RAB1B, PNPLA8, ATP6V1C1, HSPA4, GRN, ZC3H18, ALG10, OTUD6B, TGM5, TRIM28, KRT12, TTC16, PNLIPRP1, ODF2, DENND1C, IFT81, AVPR2, OR52B6, PTPRF, PTPRS, OR52E5, OR52J3, ANKAR, TTLL9, CCPG1, PTCHD4, POGLUT2, ADAMTS9, FMNL3, WASHC2A, CNN1, SPATA31D1, NAXE, WBP1, UNC45B, SLX4, GABBR2, METTL26, XK, SLC22A12, CDH1, WASHC2C, ABHD17A, CFAP46, ABCB4, DNAAF10, DOCK8, PIGN, CNKSR3, FYTTD1, CDH22, ATP11C, SLC26A4, CELSR3, KIAA0825, ESRP1, HDGFL2, POFUT2, SOS2, CREBBP, SGSH, KIF17, ANKEF1, RAB11FIP1, MIEF1, ABHD17B, CMYA5

Column: 41598_2017_5960_MOESM5_ESM.xlsx-Supplementary_Table_5-Unnamed_173
Caption: (PKSP) search to identify novel putative substrates of these kinases. The resulting search produced 1234**5**  Supplementary Table 5
Genes (590): ZNRF1, FOXC2, SHROOM4, ASAP3, EMILIN1, GP1BB, TKT, ZNF524, BTBD2, CDH26, SPATA6L, TOX2, BMAL1, WDR4, FNDC8, SNTB2, ABL2, KMT2D, CCDC142, SREK1IP1, BAIAP2L2, MBD5, CERT1, ACOX1, BNC2, NOP2, APBB1, DACT3, IQCN, RAB11FIP1, PRICKLE2, DST, BUD13, ADGRA2, FBRS, PRDM8, PALM2AKAP2, RGS14, OR8U8, RIMS1, KIF13A, RAF1, TOGARAM2, APC, EFCAB13, PAM16, SLC22A25, COA1, AMN1, CCAR2, CCDC187, MAST4, SLAIN1, KDM3B, FAM171A2, SRRM3, MUC16, VSIG10L, MOCS1, MPHOSPH9, FASTKD5, ZNF683, GRM3, KRT23, RPS6KL1, COL18A1, ADRB1, CBY1, NUAK2, TANC2, TRPC1, PAM, CATSPERG, SETD5, PALB2, VARS2, WASF1, DNAJB12, DUSP7, NPAS3, MROH5, MTUS1, IRS1, SYNJ2, DCDC2, CSF2RB, PPWD1, REM2, MAST2, NEURL1B, SOCS7, TCEANC, CCDC177, CLIP4, PITX1, MECP2, SCFD2, RPS13, CCNE1, SEZ6L2, CACNA1S, TET1, TBC1D4, ATP5MF-PTCD1, SYCP2, CDSN, SIPA1L3, BICD2, SPARCL1, PASD1, PCDHAC1, IL21R, DCP1A, PRDM7, SATB1, GOLGA3, TUBE1, ADCY2, FOXP4, PTCD1, POLR1E, MANEAL, RHOT2, GARNL3, ALPK3, MAP3K3, CDHR1, FRMD6, PRDM2, MAP7, HDAC7, BORCS7, PRAM1, SCN10A, CHEK1, WWC2, NFATC2, CDK18, DLL3, RIMBP2, MUC20, PGM5, RERE, SLC7A4, PRDM9, ANO1, AMBRA1, NFIA, KMT2A, STT3B, FOXC1, EPS8L1, TTC27, BSDC1, ASPH, FCMR, RGS20, MAST3, SEC16A, HDAC9, HCN4, CACNG7, THBS1, OBP2B, HDAC4, UTP14A, FAM227A, CDK16, HTT, ATXN1, PFAS, HDGFL2, BRD3, TNRC6A, TGIF1, DGKG, RARB, PPAN-P2RY11, KIAA0319L, SPATA7, PRXL2B, GOLGA2, TASOR2, BTC, PTBP2, RNF40, TRIM56, ZSWIM8, RNF214, PTPRQ, FLG2, ITPRID2, PIK3AP1, TRIP12, RAPGEF2, ZNF827, CDH24, KBTBD6, KLHL34, AZIN2, PTEN, IVD, FNDC3A, RCC1L, CCDC185, SRGAP1, PERM1, MAGIX, RBBP6, REXO1, C2CD3, ZNF496, TMEM38B, ZDBF2, CACNA1I, FLG, EGF, EOMES, APPL1, ACAP2, ROBO4, NOTCH2, EXOG, PHLDB2, TDP1, ZBTB38, CEP89, ARFGEF1, ZC3H13, MAST1, RBM15B, PABIR2, MAP3K13, NLRP9, CLPB, BLTP1, ITPKA, TUBA1A, ARHGAP1, NBEAL2, PPP1R26, PER2, WDR43, ZFP36L2, NCDN, CEP350, DMP1, TMEM59L, BET1L, ERC2, MTCL1, ARHGAP15, GRIN2D, UBE4B, ASXL1, MLLT3, ATP10B, SPIDR, FKBP15, ATXN7L1, AKAP17A, ZNF318, SRCIN1, GEMIN5, SLC25A48, ZNF280A, MICALL1, NCOR1, BRSK2, GNAS, FRY, GALNT5, PER1, PKDREJ, FRMD4A, UNKL, RASIP1, TRO, POM121C, EIF2B1, BRCA2, RAB11FIP2, ATXN2L, URB2, PGM1, LTBP4, NDST1, MAN2C1, IER2, SASH1, RAP1GAP, SEMA6A, LTBP2, B3GAT3, TBC1D25, ATG4D, CDC42BPB, CHD9, DENND11, EPN2, FRS3, PRUNE2, CDY2A, DAXX, MAPT, INTS12, AMOTL2, CCDC28A, MON2, INTS1, ZNF423, RAPGEF6, TNFAIP2, OXA1L, ADGRB3, CEP192, TMEM40, CACNA1G, SLC39A14, FRYL, IREB2, POM121, SPAG9, WNK2, TPPP2, ZNF609, UBR4, ARHGEF2, RALGAPA1, BNC1, UTP14C, SRRM2, WDR76, RSPH3, DDX23, PLEKHA2, NTRK3, RPS6KA6, CHD8, EHMT2, CASKIN2, CSMD1, MRTFA, MEPE, ACSM6, FCGR2C, SRCAP, MYOCD, PLEKHG1, SRSF2, SMC3, BMPER, LIMCH1, DGKH, PTGER4, RGMB, BAHCC1, NUP205, DNAH10, ADAMTS6, FCGR2A, SPEN, SATB2, MUC17, MTMR4, ARHGAP23, PCDH11Y, FEV, SPRY4, MROH7, MACC1, FAM76A, CACNA1H, PPARD, PRPF40A, F8, NDUFV1, NSUN5, BIRC6, C1orf226, PCDH9, PAPOLB, NCKAP5L, MAP3K2, SLC35B1, HROB, SLC9A5, RBSN, SP1, PAN3, VWF, ERP29, GPR12, ATOSA, C12orf43, MACF1, CDC25B, GYS1, LARP4, SLC45A3, TNIK, GAREM2, PNISR, POPDC1, MEIOSIN, KIF20A, ULK1, NKX1-1, NEURL1, CNOT1, ARHGEF28, GPAA1, HECTD4, TCOF1, PEX1, ITSN1, SLITRK6, ARHGAP9, PHLDB1, LYST, ZGRF1, PTTG1, NOC4L, PALM3, DNM1L, PPP1R3D, PUM2, TLN1, SLU7, ZNF43, SRPRA, SLC1A5, PRRC2C, COL16A1, SYNJ1, EEIG1, C1orf174, FCHO1, TMEM200C, PNMA5, PSD, ZBTB46, SRPK3, PGGHG, FCGR2B, LINGO4, BRD1, QSER1, CCDC61, DRICH1, SLC38A12, KIF23, FHIP1B, PAOX, CACNA1C, GFM1, LOC101059915, ZNF830, PRRT3, C6orf141, NEUROG1, CUX1, CYS1, HPS4, HRNR, ZNF608, UBAP1, PGLYRP2, NCK2, CYP4F12, CCDC60, ERCC2, TCF3, TBC1D28, HSPG2, NUP93, CLASP2, PRRC2A, MEGF9, INPP5J, MAP3K11, CNBD1, ODAD1, BIRC3, TFAP2E, EVI5, STXBP3, PTTG2, PLEKHN1, CRTC2, USF3, RPRD2, CDC14B, SRRM4, FAT4, GLI2, CRACD, SPEG, THNSL2, SPTSSB, KIF19, TM4SF18, ENTPD2, RIC1, PRSS12, RSL1D1, C1orf198, RAP1GAP2, RSRC2, TJAP1, ZNF407, CEP95, MAP2, SH3RF3, RETREG2, ARHGAP6, FAM199X, AAK1, SPATA18, FAM124A, RELN, R3HDM1, TARBP1, PSMD3, FLYWCH1, JMJD1C, LAMA5, DESI1, ANKS4B, PLEC, RNASE4, UBE2J1, TCP11L1, SEZ6L, FOXO6, WWC3, NCBP1, RUSC2, ERC1, TNS3, CIITA, APC2, HDAC5, CLASP1, PGK2, CUL4B, MEGF8, ANKRD34A, RANBP10, AFF3, SGSM2, HS3ST3B1, PLEKHM1, ELF1, NAV3, RING1, CDK13, CFAP65, ZNF536, FYCO1, SBF1, STAT3, XIRP1, ZNF512, RFFL, PGK1, CAVIN1, HOXD3, WNK1, SRGAP3, PHACTR2, ARHGAP31, SYNGAP1, NAV2, VPS13A, FGF8, MUC3A, ZFP64, HUWE1, NFE2L3, FBXL3, SLC4A9, PPAN, FGD3, ZMYM3, ARHGAP20, FAM193A, CDK17, GPSM3, KCNN1

Column: 41598_2017_5960_MOESM5_ESM.xlsx-Supplementary_Table_5-Unnamed_174
Caption: (PKSP) search to identify novel putative substrates of these kinases. The resulting search produced 1234**5**  Supplementary Table 5
Genes (8): PPP1R2, CDC25C, CRTC3, CRTC1, CRTC2, MITF, INO80D, CFAP54

Column: 41598_2017_5960_MOESM5_ESM.xlsx-Supplementary_Table_5-Unnamed_175
Caption: (PKSP) search to identify novel putative substrates of these kinases. The resulting search produced 1234**5**  Supplementary Table 5
Genes (18): MARK4, MARK3, VPS13A, NRG1, ANKRD26, OTC, PLA2G4F, PCNX2, INPP5J, NUP54, SERTM1, CREB3L2, ALPK2, CCDC85A, MRTFA, AFF4, SMTN, PHF20

Column: 41598_2017_5960_MOESM5_ESM.xlsx-Supplementary_Table_5-Unnamed_177
Caption: (PKSP) search to identify novel putative substrates of these kinases. The resulting search produced 1234**5**  Supplementary Table 5
Genes (5): TOP6BL, MAPK1, AMPD2, MYMK, MAPK3

Column: 41598_2017_5960_MOESM5_ESM.xlsx-Supplementary_Table_5-Unnamed_178
Caption: (PKSP) search to identify novel putative substrates of these kinases. The resulting search produced 1234**5**  Supplementary Table 5
Genes (17): HMGXB3, MAPK3, KRT8, RHOXF2B, ADCY7, PRAMEF22, PROSER1, SLC7A6, TRIM47, RHOXF2, BMAL1, PRAMEF18, MAPK1, DNPEP, PRAMEF19, NSD1, RHBDF1

Column: 41598_2017_5960_MOESM5_ESM.xlsx-Supplementary_Table_5-Unnamed_180
Caption: (PKSP) search to identify novel putative substrates of these kinases. The resulting search produced 1234**5**  Supplementary Table 5
Genes (1912): OTX1, CLASP1, SIPA1, GJB1, DOCK6, SPIDR, RASA1, OTUD4, ESCO1, WDR64, SRRM5, SCN9A, QSOX1, CA3, ODAD2, IGSF1, KIF23, HARS1, KIAA0586, SAMD14, SRRM4, ZBED8, TBC1D10A, CEP126, NUTM1, SLAIN1, KEAP1, CCZ1, ALK, PPP6R1, ZBTB48, PHLDB1, CDCA8, TENM2, HLA-DQB1, TUBGCP6, LOXL3, SALL1, MAP10, BRAP, CCDC73, BTBD18, IRS4, AXDND1, FKBP10, ARMH4, CCL24, KLF16, DHX38, LRRC73, DHX37, PC, CAMTA2, HADH, PANK3, HFM1, NT5C1B, GJC1, SDK1, UBE4B, RFX7, MAPKAPK5, RSPH4A, TRMT61A, IFNL4, LSM14A, CNOT11, EIF2AK2, GRAP, NEO1, PCMTD1, TMEM62, PKP4, JADE1, FRMD3, ACIN1, PCLO, KIAA0825, ZNF782, BTG4, LEPR, POLR2B, PTPRE, CSAG1, JPH4, BFSP1, ARRB1, ATP10A, RPS14, CKAP5, LINS1, GREB1, DNAJB5, SMCR8, THBS1, APOF, WBP4, TRIM45, HIVEP3, SLC34A3, CDC42BPA, TAS2R60, ARHGAP20, MTF1, MUC3B, SON, TRIM3, ZBTB4, TASOR2, NDC80, PCDH15, CXXC4, LYG1, DGKK, ACAT1, RAD23A, ITGB1BP2, MLX, TOX3, ZNF385B, ZMYM3, SPMIP4, MICU3, KIF21A, GPATCH2L, NCOR1, TRMT112, EBF4, ARHGAP36, SLC25A40, FLYWCH1, SLC4A11, KIF14, SNX21, PTTG2, CAGE1, OSR1, MARK2, ADTRP, METTL13, ATXN7L1, UBR5, SACK1H, CAMK1G, ZHX2, SSH2, PDHA2, WBP2, PAM16, CEP135, PLOD2, TNRC6A, LRPAP1, SLC15A4, COL12A1, SETBP1, CCZ1B, SPICE1, MIIP, AIFM1, PTTG1, RBMY1D, TAS1R2, SH3TC1, CFAP221, C4A, XYLB, PCGF6, AGBL5, ECPAS, MAP2K5, VNN1, PPP1R26, MYH7B, KAT2A, NEFH, MLH3, FCGR2B, TIGD7, OR5F1, RAX, TEX44, ASPRV1, TAF1, GASK1B, NFIX, ICE1, ACD, RAPGEF2, DCHS1, IGSF9B, VRK3, CBS, FH, ANKHD1-EIF4EBP3, SYN3, CCNT1, FCGR2C, ZCWPW1, CUL7, CPT1C, CCDC97, MAN2B1, CCDC74B, CFAP20DC, CACNB2, PROSER1, HABP4, PALM3, ZNF469, BMPER, VPS13B, LY9, GRIA4, MVB12A, USP26, TRPC1, IGF2R, GPR61, CNPPD1, MRPL27, CUL3, OR2W3, SHISAL2B, ANKRD11, HYDIN, ZNF219, MAP7D1, HAPLN2, EXTL1, WDHD1, TULP4, EGFLAM, CCDC74A, STK32B, KLC1, IL1R2, USP44, PLEKHM2, GLMN, KRT35, MUC21, PRSS23, NF1, PHF24, CD74, PEX11A, APC2, EEF2K, CRH, NKX2-3, DCK, NUP153, GRIA1, GART, LZTS1, C1orf122, CD300LG, WDR33, RARG, TMEM209, UXT, C9orf43, KCNQ4, FN3K, PIK3R3, KLF12, TCF7L1, CHST6, RBL1, MYO18A, PRRT4, PDZRN4, ARMCX4, BMP7, CSNK1A1, KLHDC7B, TG, ATG4C, SNX13, MUC3A, ASIC4, PPP1R12A, ZFTA, PEG10, ODF2, PDE4C, MED15, FOXI3, RETREG2, CEMIP, RAPSN, SLC25A36, ADGB, NHSL3, RAI1, TIGD3, FMNL1, NIPSNAP3A, MORC3, C19orf81, ZNF503, FRY, CKMT1A, CDH24, GJD4, CYLC2, KCNH2, SUMO1, LGR4, ANKS1A, LSP1, RITA1, MAPK14, GPR143, ASTN1, PLEKHG4B, SMC5, ANXA5, UBAP2L, LRRC14, TFR2, KRT78, DNAAF19, COX7A1, POGZ, PPP4R3A, ZNF703, CKB, KCTD9, PADI1, C4B, RNF220, BLTP1, RALGAPB, MAPK13, ADCY1, EFEMP1, LOXL4, WDR3, ADCY8, PPIL4, ATG4A, NCKAP5L, TCF4, HLA-E, MDFIC, PACSIN3, GOLGA6L4, FCGRT, MAN2C1, ARMCX5, APOBEC1, DLX1, RBMY1C, LPGAT1, ADCY4, ZNF644, SYDE2, COA7, P2RX6, CACNA1S, CARMIL1, ADARB2, ANPEP, GNAS, EIF4G3, SIRT3, LARP4B, ARRDC1, PFKM, KRT77, METTL25B, RRP1, TSPAN32, ZIM3, SLC7A6OS, SMG1, DOT1L, RBCK1, PDZD2, SYVN1, SLFN5, KRT86, TPRN, MDN1, SCAI, OR5V1, ANKRD18B, KMT2C, SLC4A7, B4GALNT3, USP34, AFF3, FCSK, SGIP1, PXK, CREG2, KLHL21, MALT1, CDRT4, SHC3, PIGR, NOS3, SHC2, MUC5AC, PLPPR4, LZTFL1, TSC1, SNCAIP, PKHD1L1, RSF1, ZSCAN5A, SHKBP1, CEP192, RFTN2, CITED4, SATB2, CACNA1H, TNFRSF10A, PERM1, MARK4, GCFC2, CACNB1, BRD1, ZYX, EXOC6B, SOX13, HPDL, SDCCAG8, TRIM16, CFAP126, USP24, CHAF1A, ABL1, DENND1C, OAZ1, ZNF787, MTHFD1, ATP8B1, ZNF48, KRT6C, DHX58, ARFGEF1, DTNB, CMYA5, KIF7, BRWD1, EP400, IL19, TRIP11, TMC5, H3-5, NPR1, TUT1, ABRACL, EXOSC1, GEN1, NPAT, ARHGAP30, NUP214, STAT3, RSPH6A, FRS2, PTPN7, LOC102723407, SLC25A21, UBAP2, ATP7A, PCMT1, DNHD1, KCTD11, CELSR2, BEND6, RXYLT1, GBF1, OR10G3, DMBX1, FAM194C, EXPH5, BAIAP2L2, VTCN1, IST1, SPAG9, KIAA1614, USP10, SLA, ALPK2, MIOS, GADD45B, GPATCH8, SLC22A5, ATP8B4, NFATC2IP, BRSK2, TPCN2, C1orf94, EPHB4, REG3A, TM2D2, ARID1A, ZNF831, TNS3, FHOD1, SALL4, FLVCR1, NFIB, MYO7A, MAGEA2, PNCK, RABGAP1L, KLHL33, SNTA1, PHRF1, CCT6A, CSAG2, TCP11X1, MYO5A, NHSL1, SLC22A6, TNFRSF11A, RWDD2A, PROB1, HNF4A, PLA2G4F, LUZP1, NLRP10, DMTF1, C4B_2, GARIN3, INVS, FAM222A, PLIN4, SPATA31C1, AGBL1, SMTNL2, MAP3K9, FNDC7, N4BP2, FBXO41, CDH22, GJA8, MTHFD1L, SRCAP, F8, AASDH, PCDHA7, SETD1A, ARHGEF12, PACS1, PITX1, HDLBP, CCDC27, TCF3, PTGER1, AGPAT4, PLEKHG5, INO80, SCN1A, RFX2, IFNAR2, PTOV1, FBXO33, PAX9, FOXK1, NRG3, CEP170B, BHLHE40, ACACB, PALLD, NFE2L1, AJM1, VPS72, C2CD4D, MED8, GET3, FHIP1B, CIC, TCP11X2, ODR4, DIS3, ASPSCR1, MAN2A1, PRPF31, PADI3, CA2, AMIGO3, DNAJC17, SLC9A7, ZNF827, IP6K2, UNC13B, RBPMS2, RBMY1F, MYBBP1A, WWC2, RACGAP1, PTPRS, ZNF341, NEIL2, ANKRD26, STPG3, ADGRG4, PPFIA3, LDB1, FBXL17, DENND5B, TSHZ3, SLC38A10, BRD10, PHKB, PAQR5, ADCY6, SLF2, ZNF839, FBH1, PTH1R, GOT1L1, AMER3, NKAIN1, SLC6A17, MROH2A, TIMMDC1, WDR46, TDO2, AHNAK, ATXN2, ANKS6, TRIM24, DENND1B, CMIP, RSRC2, NKD1, NEB, TTC22, ITPR3, CPLANE1, INPP5J, KIF21B, TRIM69, KICS2, NKTR, FABP3, TET3, COG3, TRAPPC14, KIF9, PHC1, BICRA, CR1, AFF4, MORC1, CEBPG, GLT8D2, DCAF6, NXPH2, SLC25A33, PNPLA1, UBAP1, TJP1, SSH3, CCDC116, EXT1, RELA, NACA2, TBC1D14, TRIM29, CAMK1, HNF1A, RNPS1, H2AC1, UNG, CENPM, KRTAP10-8, CKAP2, AKAP12, CCDC166, SPATA31D1, KMT2A, PIK3C2B, ARHGAP45, LUC7L3, ZNF487, FOXD3, EP300, PXDN, UNKL, PRP4K, DRC9, GNAI1, NUMA1, FYRD1, PLEKHG2, TMEM44, RGS9BP, USF3, KIF16B, RBMY1B, CASR, TRARG1, PLCB4, ADAM30, PIEZO1, FRMPD1, DNAH11, LRWD1, CPAP, NARS2, MALRD1, PAGE4, NDUFAF1, GAS2L2, METTL21C, SURF2, ITSN1, NCDN, LRRFIP1, TMEM198, RYR3, RFNG, HCN2, NCAM2, RPA1, SH3RF1, ZNF19, NRP1, CBLB, PLA2G4C, FAM120A, HNRNPD, ARID5A, CHEK1, DNAAF9, SCN7A, PTGER4, STARD8, PIAS4, ARPC4-TTLL3, CLDND2, DPEP2, PEAK1, JPH3, CMTR1, ZFHX4, CSNK1D, USP42, OR2AJ1, CTPS2, LIPT1, CHD5, CS, INPP5F, BMP5, PREX2, ARFGEF2, H2BC1, NOTCH2, CKMT1B, DOCK7, TSHZ1, MARK3, TRIO, MAP3K11, FOXL1, TTC7A, MUC20, TUBB4A, PABPC1L, MAP1A, CCSER1, ANKRD17, KRT6A, TTC28, OXCT1, DBNL, NRP2, SLC29A1, ZNF541, PLPP7, HEATR3, FLNC, DMXL1, ORC1, TNRC18, CKMT2, DNAH17, MAP6, DNAH8, TRAPPC12, MYOM1, RAPH1, DDX50, NAV3, PRDM8, TMEM131, FAM193A, RYR1, APOB, STAR, ALG9, SLC22A15, ADCY7, FMR1, DSP, KANSL3, LHX4, RC3H1, OR6X1, CCDC71, CBX2, F13A1, ARAF, SPTAN1, RNF223, CGNL1, MAP2, TBCB, ADCK1, GPR50, GSX1, CAPN13, AHDC1, SP6, INAVA, ATG4D, PRPF38B, ZFPL1, INPP4B, DOCK2, AFF1, CTAGE4, C3orf80, LMAN2L, TTC16, GUCY1A1, PRRT3, MAP2K2, IKBKB, MARVELD2, ZNF510, MKRN1, WWC1, MYLK3, CIPC, MLLT1, PLEKHA7, SNAPC4, CDR2L, REPIN1, UBASH3B, MTHFS, TTLL5, PRPF6, GPR151, JUNB, GARRE1, HLA-F, EYS, IGFBP6, NIPA2, HOMEZ, MCF2L2, IFFO1, SPATA31F1, BLM, SLC38A11, POLR2A, OGDHL, MAGEH1, SLITRK6, POM121L2, GLS, ZC3H10, TP53BP1, MKI67, SYNGR4, RDH11, RIMS1, LMTK3, STRADB, PAX1, CHSY3, CCDC9B, MINDY3, MGAT5, BIRC6, SNAPC1, TENM3, B3GNT5, SPAG8, RP1, STK10, RALGAPA1, RPAIN, FBXO10, SKI, MOV10L1, AHNAK2, ZNF532, DSE, EPHB6, VIRMA, POU2AF2, MAP4K4, TOGARAM1, OBI1, APLF, GJA5, ISOC1, KMT5A, TVP23C, CRYBB1, RRP8, BCCIP, ASXL2, MYBL2, LARP1B, CHST5, LOC102724971, MAST2, MAGI2, CASP8AP2, GTF2F1, ANKRD33, FAM193B, LRRK1, CABP4, ADCYAP1R1, GJA1, HR, STARD3, FOXRED1, CTAGE8, POU2F3, ZNF212, HIF3A, GNAI3, AGAP3, DCLRE1A, WDR24, SLC25A41, NAA60, GLI1, ADRA1A, TFEB, RFX1, C7, CDHR1, SH3KBP1, ZFHX3, LILRB3, ODAD3, SMARCD2, CAMSAP3, NR3C2, ADCY2, MGAT5B, IL11, MGST3, TIGD2, ITGB5, PGBD5, PML, CRYBG3, MATCAP2, GPT2, WDFY3, PCDHGB6, GATAD2B, ACADVL, ALDH18A1, FIS1, MEIS1, SATB1, HROB, PIM1, SYNE1, AIRE, SPATA45, TMPRSS6, PRDM2, MGA, ENAH, IRAK1, OGA, FUBP1, CDKN1C, GAREM2, MYH1, SIK3, ZC3H13, SLFN12, MYCBP2, ADAM23, LRRC7, COL6A2, CFAP96, ZWILCH, WDR77, HRK, ZFYVE26, IL20, HAP1, PRDM6, EEF1G, MAP2K7, BMP8B, HPS4, SUZ12, MUC12, TNIK, KDM3B, WDR6, LOXHD1, KIF3B, URB1, CES4A, BAG3, PPARGC1A, KIF1A, EEF1D, PCNX4, CUL4A, ALG10B, PLEKHA5, COL6A5, DNAH5, IL17B, CCNL2, LGALS8, ACAD9, LSM11, RIN1, C20orf144, ERMP1, LHX8, SPRY3, ITPKA, ABCF3, LRRN1, PRKD2, ALB, PCDH12, NACA, ATAD2, HSF1, NTNG1, KMT2B, ITGB4, DENND2B, ARHGAP23, KCNA2, JAG1, FAM149A, STXBP5L, ELF1, GPHN, FADD, PKN1, ITGAV, JSRP1, FANCM, SRRM2, CCDC117, XRRA1, CACNA1A, MYO16, CARMIL2, KIF6, HOXA10, CIT, MED13, CTPS1, NIPBL, RSRP1, ZNF318, MAPK8IP2, SACK1B, SHOC2, JMY, OPN4, L2HGDH, TNFAIP2, TSSK1B, COL6A3, STK3, HCN3, SH3BP5, HOXB1, SGSH, IRGM, MAGEB10, MEF2D, CARMIL3, PRTFDC1, SIPA1L2, STRN, PIGM, ZC3H4, NHSL2, AKAP8, SYNPO2L, CCDC80, RYR2, DSG4, REV3L, BMP6, PRR19, RCCD1, LAMC2, TSR1, KCNT1, DENND1A, ZNF423, ST6GAL1, PAX3, LIAT1, RGS20, ASXL3, HEATR5B, GAS2, PSD4, TNFRSF10B, LYST, EHD2, CTAGE9, IFNL3, ZC3H12D, SRRD, PLEK, OAZ2, MROH1, ABCD4, MEGF8, TNS1, STARD9, MPST, DENND4A, BRD9, MED14, NUFIP2, SETD5, ASCL1, NCKIPSD, WHRN, PRODH2, CPT1B, ASAP3, MLLT6, ATRX, HOXD13, MAST3, XYLT2, TMEM132A, RBMY1E, TTLL3, FUT4, GLOD5, POU5F2, NEK3, FOSB, TRAK1, TPCN1, YTHDC1, CSNK1A1L, HLA-B, ZNF775, PPP2R1B, ACAP2, LLPH, TSEN54, AQP9, CLK4, OLIG1, TLE2, C6orf163, MAPT, DTX3L, BMP8A, NOL6, SCN2A, CEP68, OR6J1, PTGFRN, BSN, MTCL1, LSM14B, MAML3, KNTC1, CCT7, CARD14, PLEKHG3, TADA2A, CLK1, ZNF608, RBMY1A1, CCDC148, ZFAT, RICTOR, CHUK, RXRA, TMEM52, MAFA, ARID3A, XIRP2, CLIP1, PRC1, FARP2, RNF169, NEDD1, DNAJC6, RTCB, HGSNAT, PRAG1, TRIM33, SPTSSB, KIF24, FGD3, TEX9, RNF157, HMCN1, RBM39, SPTBN5, GABRA2, NR1D2, KANK3, COL26A1, MINK1, SMARCA2, NCOA4, KRT6B, SIPA1L3, AAK1, SRPK3, ZNF366, FGF16, CLSPN, ZFC3H1, RNPEP, JPH1, ARHGEF11, EIF3D, KIF27, MYBPHL, SF3B4, OTOP1, PLEKHA4, PTGER2, ASB8, OC90, RUSC2, ZNF638, PRRC2C, NAV1, EVL, RHBDL1, MAGI1, LRP1B, RNF19A, SEC14L2, HCN4, GNAT1, BAZ1B, EPX, EXO5, HERC2, MAFB, SHPRH, GGTLC1, DNAJB7, SP7, SF3B1, ARHGEF5, METTL24, PCNX3, PITPNM3, IL12B, KRT74, HNRNPA2B1, SIX6, DLG1, ARMCX1, GPR62, ESYT2, SAMHD1, ZNF280B, FARP1, ZNF610, TAF3, RTN3, CAMSAP2, ZNF358, IRF9, C10orf120, FSIP2, SIPA1L1, MTUS1, EIF3K, GAL3ST4, SYNPO, MED13L, PHF1, MTMR3, FAT1, FIGNL2, MUC5B, RPS6KB2, NAXE, MRPL43, FILIP1, CCDC14, RAB11FIP5, KRT36, DNAAF5, SPAG6, FREM2, PHKA2, PAK2, SMC3, SCG5, SIL1, NUP93, LRRC49, DCLK3, NEURL4, MYCT1, ULK4, WIPF1, RFX5, CCT5, LRSAM1, TOPBP1, INTS2, SACS, SH3D19, RREB1, DUS1L, FOSL1, KIF1B, C2CD3, CCDC154, CIAO3, RBM43, FAAH, CYP26A1, TUBB3, SLC1A7, APOL6, NFATC3, MICAL2, TTC23, SCEL, COL6A6, CHMP2A, SPEG, RESF1, ZC3H6, GLRA3, ATP5F1A, HERC1, DLGAP3, RELB, USP48, HDAC5, RPRD2, ESCO2, ATP2C2, LYSMD3, MRPL47, PRIM2, TRPC5, GRIA2, REG3G, POU4F2, PTPN23, SFSWAP, RPGRIP1L, ERAP1, PLXND1, DBNDD2, GPR179, HOXC4, IFT70A, CASK, NPAS4, XYLT1, USP11, ERICH4, PLCXD2, LRCH3, GPRASP3, CPT1A, BCL9, ACSBG1, ALG10, MAP2K1, KMT2E, DHCR7, OTOG, EFNB3, KCNK10, PADI4, MUC19, FIBCD1, RIPK1, TRIOBP, BBOX1, CYP27B1, CASKIN1, RBM25, KANK4, GAS2L3, LILRB1, BAX, ABTB3, ARAP1, TFE3, LDB3, FRS3, SSRP1, RIMKLB, TSC2, FOXO4, TIMM50, IPO9, KCTD8, PRRC2A, TP53I13, MPO, MOCOS, ATP11B, AKNA, GAB4, CACNA1B, NCOR2, KCNV1, WNK4, DMTN, ABCB8, ATP8B2, GON4L, SNTB2, ZNF746, DAB2IP, SHANK1, CD4, WDR44, EPCAM, PIEZO2, CCKBR, ABCG4, PTPDC1, ANKFY1, APRT, NPS, VEZF1, NDUFV2, CACNB3, CREB3L2, PIGA, IFNL2, NPAS3, ZBTB22, C7orf57, STK38L, MIA3, SLC25A25, ZFPM1, DXO, ASTN2, C6, PANK1, DGCR2, CIDEA, GPR158, FAM120AOS, IPCEF1, DVL1, IRS2, DDX60L, SCUBE3, MAP3K12, CLN3, RAPGEF5, GFM1, HMGXB3, CLCN2, SYNRG, UNK, CEMP1, TRAFD1, GFY, GNAT2, CYLC1, PCOLCE, STK17A, LARP4, C6orf132, CROCC, PSKH2, SHOC1, SPINK5, BSPRY, FGD1, BRSK1, SYCP2, TRIM2, ELF2, CLINT1, RTKN2, R3HDM2, STARD13, STAT5A, PLEC, ERCC8, PDE8A, KIRREL2, KDM4B, TTN, TDRD1, CHD3, PDE3B, TJP2, DDHD1, IL17RA, AMOTL1, HSD17B12, SPHKAP, TAF1L, AKAP13, MUC16, DOCK9, MIEF1, CCDC39, OXR1, HLX, ANTXR1, DBX1, TENM1, RBM26, CFAP46, ELF4, RFX3, SFTPC, COMMD3-BMI1, SPEN, CCDC85C, DAAM2, FNDC1, CACNB4, PLEKHH2, H1-10, EHMT2, ZDHHC8, DOCK1, RFC1, MLC1, LPXN, DDX3X, AGAP1, ANKRD18A, SPATA9, SAMD4A, CREBBP, TSGA10IP, CSMD1, PLEKHH1, TNKS, CCDC185, CDK13, FPR2, ZNF236, CBARP, COL27A1, RTL9, MUC4, KDF1, MAGEA2B, IFT88, AMBRA1, CHAF1B, DLGAP1, MAST1, NUP133, WWC3, GIGYF2, SEM1, EOMES, KLK8, SMPDL3A, KIAA1671, SOX15, USP4, G3BP2, CCNB3, STK38, SHARPIN, POLR1C, TMF1, PLCB1, FBRSL1, TRAF6, ANO9, SASH3, PWP2, PDE1C, WDR91, RBPMS, TOMM34, GAS2L1, TMEM273, DDX54, USP7, ZMYND8, TENM4, MMP21, TBX3, SLC25A23, OR10H2, SLC39A6, TAF15, TCEA3, LOC102724159, TSC22D4, EIF2B2, SNPH, PLD2, PSMB8, MYCBP, CCDC197, PRR36, MYO9B, DUSP16, PIM3, ERICH3, KLHL12, NSMF, GNAI2, FBXL8, CDC42EP1, TNFRSF11B, PCNX1, REXO4, NDUFA10, CDK19, PICALM, TOMM40, CLEC3B, RAB11FIP4, EPB41L1, LRP2, SCMH1, MOGS, ADD1, CERS4, OSBP, AKAP17A, PLCB3, RING1, DCAF15, ATXN7, RSRC1, FHIP2B, CFAP418, B3GALT6, TMEM94, PEG3, NPPC, AGAP2, CCDC88C, TPBG, CROCC2, PPIL3, MAGEC1, RMP64, ARL6IP4, BAZ2B, RIPK4, MRPS28, UBP1, BTD, CARD11, BABAM1, DACT3, DTX4, SACK1E, GRM5, PDPK1, AHRR, PDZD8, SGK1, SYTL4, CKM, EN2, CHAC2, GLI3, CCDC149, C16orf82, GSDMD, ABCB5, IL4, MYRF, SPECC1L, KANSL1, LRRC9, TEKTL1, SLC5A10, SLCO4A1, VSX2, PKDREJ, GGT1, PLEKHA3, UGDH, SLC16A1, SALL3, CCDC34, DSC1, ZNF217, MRS2, ISLR, RNF225, PITX2, IL1RAP, FCN1, CFAP97, POU2F1, UBE2E3, CDK12, PPM1J, RBM15B, NEK9, MCM5, BAHCC1, RUSF1, SF3B3, NEK11, PITPNB, DPAGT1, FAM171B, CDKL2, FAM43B, EDC4, RPUSD1, MRM3, ARX, ABCB6, MPND, MRC2, DQX1, CCDC13, NIPSNAP3B, C2CD5, PARP2, ITGA6, UHRF2, IL12RB1, VPS11, NACAD, MACROH2A1, MROH8, DSG1, LRG1, LMNA, SNAPIN, ZBTB12, MADCAM1, SH3BP5L, DNMT1, CCNT2, MAP2K4, ARHGEF35, TBP, LRGUK, SPAG7, ESPNL, EFCAB5, DOCK3, CIART, MAPKBP1, RNF40, C2CD4C, DST, CAPRIN2, UBXN4, MCM3AP, KMT2D, RRBP1, BLTP2, P2RX2, FOXC1, PHLDB2, RBM10, SMG6, PFKL, ELMO3, ZNF185, WRN, SLC16A7, USP31, CLASP2, APOBR, ADCY5, LAG3, BAHD1, FANK1, UPK3B, PARP14, PANK2, ANKS4B, CPS1, PLIN3, HK2, PER1, ATXN7L2, NFX1, DYNC2H1, RADIL, FAM47B, ANKIB1, EMILIN1, ABCB7, ULK1, SANBR, SCYL3, TACC2, AKNAD1, ATF6, HIRA, EPC2, BMI1, SCML4, HNF4G, SYNJ2, AJUBA, SH3RF3, ZNF777, MTPAP, FARS2, C1orf56, IHH, GRAMD2A, PLTP, SECISBP2L, ARHGEF4, CCDC88A, UHRF1, SOX12, SH3GL2, CSNK1E, RNF138, ADGRA2, BEST1, MACF1, ACSS2, ARHGEF25, TBC1D4, NAIP, GRIN2A, SPATA31C2, JMJD6, VIPR2, HSPG2, RIMKLA, ADCY9, METRN, OPRPN, BRAF, STAG2, GPRIN3, HAPLN3, APC, RAB34, BICRAL, PPEF2, PKP1, SLC7A11, BMAL2, FBXW4, GALNTL5, OLIG3, ANK3, TRAIP, PDGFRA, GRM1, NEXMIF, GGTLC2, PLXNC1, DUSP21, PCNX2, ANKHD1, THRAP3, FREM1, TFEC, KIF26B, GTF2A2, CSF2RB, HLA-C, DPY19L1, GRIP1, TRIP12, CDX4, ALMS1, MAP3K1, DUSP10, RFX6, EAPP, DTNA, TNKS2, NPAP1, SYNE2, HAUS7, JHY

Column: 41598_2017_5960_MOESM5_ESM.xlsx-Supplementary_Table_5-Unnamed_181
Caption: (PKSP) search to identify novel putative substrates of these kinases. The resulting search produced 1234**5**  Supplementary Table 5
Genes (6): TMEM259, MAP3K2, RIPK4, CTNNB1, ZNF22, UNC5B

Column: 41598_2017_5960_MOESM5_ESM.xlsx-Supplementary_Table_5-Unnamed_182
Caption: (PKSP) search to identify novel putative substrates of these kinases. The resulting search produced 1234**5**  Supplementary Table 5
Genes (22): RIPK4, NACA, CAMSAP1, SLC13A3, TBC1D4, MAP2K4, MYRFL, RCAN3, MAP2K6, TEPSIN, DTL, PRR36, MAP2K3, BCR, CDHR3, RCAN1, SLC37A4, AHCTF1, TTN, ASPSCR1, EML2, NPFFR2

Column: 41598_2017_5960_MOESM5_ESM.xlsx-Supplementary_Table_5-Unnamed_183
Caption: (PKSP) search to identify novel putative substrates of these kinases. The resulting search produced 1234**5**  Supplementary Table 5
Genes (11): MAPK13, MAPK9, MAPK10, LARGE1, MAP3K5, MAPK14, MAPK11, MAPK8, MAP3K15, MAP3K6, MAPK12
